Source: Rummagene, which extracts columns of genes from supplementary tables. Genes are given as human symbols even where the study used another organism, and not in the table's order.

Genes (13): FGF2, GAPDH, HGF, ICAM1, IL10, IL2, IL37, IL38, IL4, IL6, MMP2, MMP9, VEGFA
Column: mv-v23-275.nxml--Gene_symbol
Caption: IL1-α, MMP9, IL-8, IL-37, and IL-38; the GAPDH gene served as the internal standard (**Table 1**)  The primers used for gene expression analyses in this studyIL-2IL-4IL-10VEGFIL-1βTGF-β1TNF-αIL-6GAPDHMMP2FGF2HGFICAM-1IL1-αMMP9IL-8IL-37IL-38

Paper: PMC5400501
